Paper: PMC10860137
Gene lists read by software from the paper's tables and supplementary files (Rummagene). Names were converted to human gene symbols, whatever the organism studied; row order is not kept.

Column: jz3c03594_si_001.pdf-5-Excited_state
Genes (12): FAU RPS13 RPS15 RPS19 RPS20 RPS23 RPS24 RPS25 RPS26 RPS28 RPS29 RPS5
